Source: Rummagene, which extracts columns of genes from supplementary tables. Genes are given as human symbols even where the study used another organism, and not in the table's order.

Genes (88): CAMTA1 EML4 EZR IGF2R ATM SMARCA4 SUZ12 ROS1 MRTFA PTEN CDKN2A MYH11 RBM10 IL6ST FLCN DICER1 PPFIA1 PPP2R1A TERT FAT1 NF1 KRAS FGFR3 TRIOBP TENT5C ATF1 BUB1B RB1 STAG2 SMAD2 NCOR1 HNF1A MYH9 PPP6C FANCG PML BCORL1 STK11 KMT2D CBL TP53 FGFR4 POLE DDX5 CDH11 IRF4 NUP214 MAP3K13 ARID1A MEN1 KIAA1549 SLC45A3 CIC PTPRT ATRX SPECC1 CTNNA1 CARD11 ARID2 NCOR2 CRLF2 ALK CLTCL1 CCNE1 MSH2 ERBB2 CBLB DDX3X BCL6 TCF12 FHIT DAXX MLF1 MET FES KMT2A PPM1D CHD8 SDHAF2 KEAP1 EGFR IDH1 NOTCH1 MN1 SALL4 ARID1B SS18 MGA
Column: mmc4.xlsx-Targeted_validation_variants-Unnamed_6
Caption: sequenced our 7 hypermutated samples and an extension cohort of 16 new USARC samples (**Table S3**)  Table S3. Targeted Sequencing Mutation Calls and Survival Data, Related to Figure 3

Genes (137): TNFAIP3 PTPRT IDH1 SS18 NF1 ASXL1 PAK1 BCL9 CCNE1 MAP3K13 MPL KMT2A BCOR BIRC2 BPTF IGF2R MLLT10 SETD2 JUN ATM CARD11 APC EPHA3 CDC6 ERBB4 TP53 BAP1 STT3A TENT5C CLTCL1 CDK12 MGA NFE2L2 SMARCB1 KDM5C LPAR6 FAT1 BIRC3 ATR CTNNB1 SMARCA4 ROBO2 DICER1 JAK3 CHD8 MET TSC1 MYH11 CUX1 POLE AKAP9 MTOR RASA1 NRG1 BRCA1 WT1 NRAS DDR2 MITF IGF1R PDGFRA CDC73 ROS1 USP6 STIL GRIN2A ZFHX3 SOX9 CTCF JAK1 PTPRC FH ATF1 SLIT2 EML4 SOX10 ARID1A SF3B1 PDGFRB NUP214 GAB2 NOTCH1 CLTC CDK8 NLGN3 TSHR PTEN MYH9 RUNX1 TET1 FGFR1 IL6ST POU1F1 KDR ZNF521 BCL6 MRE11 CDH1 GATA1 PALB2 FANCG ZNF639 EGFR RB1 ALK MED12 CAMTA1 ARID2 RNF43 ERCC2 PTPRB VHL KCNJ5 NSD3 E2F3 GNAS ZNF217 NBPF10 NFATC2 ROBO1 ATRX RAB23 BRCA2 KMT2C DDX11 BRIP1 RNF213 TRRAP KDM5A TRIP11 AKAP13 KIT FGFR3 NCOA1 BUB1B NCOR2 GNA11
Column: mmc4.xlsx-Targeted_extension_variants-Unnamed_6
Caption: sequenced our 7 hypermutated samples and an extension cohort of 16 new USARC samples (**Table S3**)  Table S3. Targeted Sequencing Mutation Calls and Survival Data, Related to Figure 3

Paper: PMC6428691
